Gene lists read by software from the paper's tables and supplementary files (Rummagene). Names were converted to human gene symbols, whatever the organism studied; row order is not kept.

Genes (303): ACTN1, ACVR1, ACVR1B, ADAM10, ADAMTS1, ADGRL2, AGER, AHR, AKT1, AKT2, AMOTL2, ANXA2, ARHGEF9, ATF2, ATF3, ATF4, AURKA, AXIN2, AXL, B3GNT2, BCAR3, BCL9L, BIRC5, BMP2, BMP4, BMPR1A, C3AR1, CAMK1D, CAT, CAV1, CBL, CCN1, CCN2, CCNB1, CD151, CD44, CDC42, CDH2, CDH4, CDH5, CDKN1B, CKB, CLDN1, CLDN14, CREB1, CRK, CSK, CSPG4, CST3, CTH, CTTN, CXCR4, DAB2, DAB2IP, DICER1, DKK1, DSP, EDNRA, EDNRB, EFNA1, EGF, EGFR, EIF3I, EIF4E, EIF5A2, ENO1, EPHA2, ERBB4, ERP29, ESR1, ETS1, ETV4, EZH2, EZR, F2R, FAM3C, FBLN1, FBN2, FERMT1, FGF1, FGF2, FGFR1, FHL2, FLNA, FMNL2, FN1, FOS, FOSL1, FOXC1, FOXF1, FTH1, FYN, GJA1, GLB1, GLIPR2, GLIS2, GLRX, GNA12, GNAS, GPI, GPR39, GRB2, GREM1, GSK3B, HAS2, HBEGF, HDAC1, HDAC2, HDAC6, HEY1, HIF1A, HINT1, HMGA1, HMGA2, HMGB1, HMGCR, HNF4A, HNRNPA2B1, HOXB7, HOXB9, HPGD, HSP90AA1, ID1, ID2, IGF1R, IGF2, IGF2R, IGFBP3, IGFBP5, IL18, IL1B, IL6, IL6R, ILK, INHBA, IQGAP1, IRS1, ITGA3, ITGB1, ITGB5, ITGB8, ITPR1, ITPR2, JUN, KLF12, KLF6, KRAS, KRT18, LAMB3, LAMC2, LATS1, LETMD1, LIMS1, LLGL1, LOX, LOXL2, LRP5, LZTFL1, MALT1, MAP2K1, MAPK1, MAPK14, MAPK3, MAPK7, MBNL1, MDK, MDM2, MET, MFGE8, MMP2, MMP9, MRTFA, MSN, MSX1, MTDH, MTOR, MYC, MYD88, NBN, NCAM1, NCOA3, NF1, NFE2L2, NFIC, NFKB1, NFKBIA, NFYA, NKX2-1, NOS2, NOTCH1, NR3C2, NRAS, NRP1, PAK1, PAQR7, PARP1, PBRM1, PCBP1, PDGFA, PDGFD, PDPK1, PDPN, PIAS1, PIN1, PLAT, PLAU, PLAUR, POMGNT1, POU5F1, PRDM1, PRKCA, PRKCD, PRRT2, PSMD10, PTEN, PTGS2, PTHLH, PTPA, RAC1, RAPGEF5, RASSF1, RB1, RBPJ, RELA, RHOA, RHOC, RHOD, RNF111, ROBO1, RRBP1, RUNX2, S100A4, SCRIB, SDC1, SEMA3E, SERPINE1, SERPINH1, SGK1, SIM2, SIX1, SKIL, SLC25A33, SMAD2, SMAD4, SMAD5, SMAD7, SMURF1, SMURF2, SNAI1, SNAI2, SOAT1, SOX10, SOX9, SP1, SP3, SPARC, SPP1, SPRED2, SPRY4, SRC, SRF, SRSF1, ST3GAL2, STAT1, STAT5B, STC2, TCF3, TGFA, TGFB1, TGFB1I1, TGFBR1, TGFBR3, TGM2, THBD, THBS1, TIAM1, TMSB4X, TNF, TNFRSF11B, TPBG, TPM3, TRPS1, TSC1, TUBA1B, TWIST1, TWIST2, UCHL1, VCAN, VDR, VEGFB, VLDLR, WNT5A, WWP2, WWTR1, XDH, XIAP, YBX3, YWHAZ, YY1AP1, ZEB2, ZFP36, ZFYVE9, ZYX
Column: pone.0182930.s005.xlsx-EMT-Name
Caption: growth in 3D, including Snail 1 (SNAI1), Snail 2 (SNAI2), ZEB2, TCF3, and SIX1 (**S4 Table**)  Complete list of sub-networks that are related to the response to stress, the DNA methylation pathway and the histone acetylation pathway.(XLSX)  Click here for additional data file

Genes (683): AATF, ABCC1, ABCC2, ABL1, ACO1, ACTL6A, ADA, ADRA1A, AHR, AIMP2, AKT1, ANXA1, ANXA7, APAF1, APC, APEX1, APLF, APOBEC3B, APP, ASF1A, ASF1B, ATF1, ATF2, ATF3, ATM, ATP6V1A, ATR, ATRIP, ATRX, ATXN3, AURKA, AURKB, AVEN, BABAM1, BACH1, BACH2, BAG6, BAK1, BANP, BARD1, BAX, BAZ1A, BCCIP, BCL2, BCL2L1, BCL2L11, BCL3, BCL6, BECN1, BHLHE40, BHLHE41, BID, BIN1, BIRC5, BLM, BMP7, BMX, BRAF, BRAP, BRCA1, BRCA2, BRIP1, BRSK1, BTAF1, BTG2, BTG3, BUB1, BUB1B, BUB3, CA3, CASP2, CASP3, CASP8, CASP9, CAT, CAV1, CAVIN3, CBX1, CBX3, CCL5, CCN1, CCN4, CCNA2, CCNB1, CCNC, CCND1, CCNE1, CCNG1, CD36, CD44, CD8A, CDC14B, CDC20, CDC25A, CDC25B, CDC25C, CDC5L, CDC6, CDC7, CDC73, CDCA2, CDK1, CDK2, CDK4, CDK5, CDK7, CDKN1A, CDKN1B, CDKN1C, CDKN2A, CDKN2D, CDT1, CEBPB, CEBPD, CEP290, CETN2, CFB, CFTR, CHAF1A, CHD4, CHEK1, CHEK2, CHKA, CHL1, CHUK, CIB1, CLASP2, CLK2, CLN3, CLOCK, CLSPN, CLTC, CREB1, CREBBP, CRNN, CRYAB, CSTB, CT55, CTNNB1, CUL3, CUL4A, CUL7, CXCL8, CXCR2, DAXX, DCAF1, DCD, DCLRE1A, DCLRE1B, DCLRE1C, DDB1, DDB2, DDIT3, DDIT4, DHCR24, DICER1, DKK3, DNAJA2, DNAJB1, DNMT1, DNMT3B, DOT1L, DTL, DUSP1, DUSP16, DUSP4, DYRK2, E2F1, E2F3, E2F4, E2F7, E2F8, EDF1, EEF1A1, EEF1A2, EEF1E1, EGF, EGFR, EGR1, EIF2AK2, EIF2AK3, EIF4A1, ENTPD2, EP300, EP400, EPO, EPRS1, ERBB2, ERCC1, ERCC2, ERCC3, ERCC4, ERCC6, ERCC8, ESR1, ETS1, ETS2, ETV4, ETV6, EXO1, FAAP100, FANCA, FANCB, FANCD2, FANCG, FANCM, FAS, FBXO5, FBXW7, FDXR, FEN1, FGF2, FH, FHIT, FOS, FOXC1, FOXN3, FOXO1, FOXO3, FOXO4, FTH1, FUBP1, FURIN, FUS, FXN, FYRD1, FZR1, G6PD, GADD45A, GADD45B, GAPDH, GATA1, GDF15, GH1, GLRX2, GMNN, GNL1, GP1BA, GPI, GPR87, GPX1, GPX2, GSK3B, GSN, GSR, GSTO1, GSTO2, GSTP1, GTF2H1, GTF2H5, GTF3A, GUSB, H2AX, HAGH, HBEGF, HBG1, HDAC1, HDAC4, HIC1, HIF1A, HINFP, HIPK2, HJURP, HK3, HMG20B, HMGA1, HMGA2, HMGB1, HMGB2, HMGN1, HMMR, HMOX1, HPSE, HRAS, HSBP1, HSF1, HSP90AA1, HSPA5, HSPB1, HSPB6, HSPD1, HSPE1, HTRA1, HTT, HUS1, ID1, IER3, IFNB1, IGF1, IGF1R, IGFBP3, IKBKE, IL18, IL3, IL6, ING1, ING2, INO80, INTS3, IRF1, IRF5, JAK2, JUN, KAT2A, KAT2B, KAT5, KATNB1, KDM1A, KEAP1, KHDRBS2, KHDRBS3, KIN, KLF2, KLF4, KMT5A, KPNA3, KRAS, L1CAM, LIG1, LIG3, LIG4, LMNA, LMNB1, LYN, MACROH2A1, MAD2L1, MAD2L2, MAP1S, MAP2K1, MAP3K5, MAPK1, MAPK12, MAPK14, MAPK3, MAPK8, MAPK8IP3, MAPK9, MAPKAPK2, MAPT, MBD4, MC1R, MCL1, MCPH1, MDC1, MDM2, MDM4, MED12, MEFV, MEN1, MEPE, MERTK, MGMT, MID1, MIF, MLH1, MLH3, MMS19, MORF4L1, MPO, MRE11, MSH2, MSH6, MTA1, MTOR, MUC1, MUS81, MYBL2, MYC, MYCN, MYO6, NAT10, NBN, NDN, NEK1, NET1, NFAT5, NFE2L2, NFKBIA, NFYA, NKX2-5, NKX3-1, NONO, NOS2, NOTCH1, NPAS2, NPM1, NR1I3, NR2E3, NR3C1, NR4A2, NRAS, NSMCE2, NUDT1, NUPR1, OGG1, PAEP, PALB2, PARG, PARK7, PARP1, PARP2, PAXIP1, PBK, PCBP4, PCNA, PDIA3, PDPK1, PER2, PGAP2, PIF1, PIM1, PIN1, PLA2G6, PLAU, PLCG1, PLD1, PLK1, PLK3, PLK4, PLRG1, PLSCR1, PMAIP1, PML, PMS2, PNP, POFUT1, POLB, POLE, POLH, POLK, POLL, POLM, POLQ, POLR2A, POLR2D, POLR2I, POMC, POMP, POT1, POU2F1, POU2F3, PPARGC1A, PPIB, PPM1D, PPP1CA, PPP1R10, PPP1R15A, PPP2R5C, PPP4C, PPP4R3A, PRDX2, PRKCD, PRKCG, PRKCI, PRKCZ, PRKD1, PRKD2, PRKDC, PRMT2, PRMT5, PRNP, PRODH, PROM1, PRPF19, PSMC5, PSMC6, PSMD9, PSME4, PTEN, PTGS2, PTP4A1, PTPN11, PTPN6, PXN, RAC1, RAD1, RAD17, RAD18, RAD23A, RAD23B, RAD50, RAD51, RAD51C, RAD52, RAD54L, RAD9A, RAP1A, RASSF1, RB1, RBBP7, RBBP8, RBL2, RBX1, RCOR1, RECQL4, REG3A, REV3L, RFC2, RFC3, RFC4, RFC5, RFWD3, RFX1, RGS3, RIF1, RINT1, RIPK1, RMI1, RNF20, RNF8, RP2, RPA1, RPA2, RPA4, RPRM, RPS19BP1, RPS27L, RPS3, RRM2B, RSF1, RYBP, S100A2, SAT1, SBDS, SCYL1, SEC62, SENP3, SERPINB5, SESN2, SETD7, SETX, SFN, SGPL1, SHC1, SIGIRR, SIRT1, SIRT2, SIVA1, SIX1, SKP2, SLC7A11, SLX4, SMAD7, SMARCA4, SMARCA5, SMARCAL1, SMARCB1, SMARCC1, SMC1A, SMC5, SMC6, SMO, SNAI2, SNCA, SNCG, SOCS3, SOD1, SOD3, SOX4, SP1, SP3, SPDYA, SPRY2, SRC, SREBF1, SRSF1, SRSF6, SSBP1, ST13, STAT1, STAT3, STAT5A, STC1, STIP1, STK4, SUB1, SUMO2, SUMO3, SUPT5H, SYCP3, TACC1, TADA2A, TAF1, TCEA3, TCIM, TDG, TDP2, TENT4A, TERF1, TERF2, TERT, TFAM, TGFA, TGFB1, TGFBI, TGM2, TGS1, THOC2, TIMELESS, TIPIN, TLR2, TLR4, TMED4, TMEM161A, TNF, TNFRSF10A, TNFSF10, TOP1, TOP2A, TOP2B, TOP3A, TOPBP1, TOPORS, TP53, TP53AIP1, TP53BP1, TP53I3, TP53INP1, TP63, TP73, TPI1, TPM1, TPP1, TPP2, TRA2B, TRAF2, TREX1, TRIAP1, TRIM22, TRIM28, TRPM2, TRRAP, TSPYL2, TTC5, TTI1, TTK, TXN, TXN2, TYR, UBA2, UBE2N, UBE2V2, UBE4B, UBQLN2, UBR5, UHRF1, UIMC1, UNG, UPF1, UPF2, USP1, USP12, USP15, USP28, USP46, USP50, USP7, VCP, VDAC1, VDR, VHL, VNN1, WDR48, WEE1, WHR1, WNT1, WRN, XDH, XIAP, XPA, XPC, XRCC1, XRCC2, XRCC3, XRCC5, XRCC6, YBX1, YWHAE, YY1, YY1AP1, ZMAT3, ZNF143, ZNF350
Column: pone.0182930.s005.xlsx-Combined_Stress-Name

Genes (194): ABCA1, ABCB1, AHCY, APP, ARID4A, ARID4B, ARSI, ATRX, BAX, BAZ1A, BAZ2A, BCL2, CASP3, CASP8, CBS, CBX3, CBX5, CD28, CD4, CD8A, CDC42BPG, CDH1, CDH13, CDKL5, CDKN1A, CDKN2A, CDKN2AIP, CDKN2B, CDKN3, CEBPA, CENPB, CENPC, CHD3, COMT, CREB1, CREBBP, CTCF, CTCFL, CTNNA2, CXXC1, DAXX, DCLK1, DCTPP1, DDB1, DICER1, DIP2B, DLGAP1, DNMT1, DNMT3A, DNMT3B, DNMT3L, DOT1L, E2F6, EDNRB, EGF, EGR1, EHMT2, ENPP1, EP300, ESR1, EZH2, FAS, FOLR1, FOXP3, GATA3, GATA4, GNMT, GRHL2, GSTP1, GSTT1, H1-2, H1-4, H2AZ1, HAMP, HBB, HDAC1, HELLS, HGF, HNRNPD, HOXA10, HOXA11, HPRT1, HRAS, ICAM1, IFNG, IGF1, IGFBP7, IL10, IL2, IL27, IL3, IL4, IL6, ING2, KDM1A, KDM3A, KDM6B, LITAF, MACROH2A1, MAOB, MAPK1, MAT1A, MAT2A, MBD2, MBD3, MBD4, MECP2, MKRN3, MLH1, MTAP, MTHFR, MTR, MYC, NAT1, NEDD8, NOS2, NR1I3, NR6A1, NRIP1, OAZ1, PARG, PARP1, PAX5, PCGF1, PCNA, PIWIL4, PLAU, PPARA, PPARGC1A, PRF1, PRKCD, PRL, PRMT5, PTGS2, RARA, RASGRF1, RASSF1, RBL2, REST, RFX1, RGS6, RUNX1T1, RUNX2, RUNX3, S100P, SERINC3, SET, SETDB1, SIN3A, SIRT1, SLC19A1, SLIT3, SMAD2, SMAD3, SMARCA2, SMARCA4, SMARCA5, SOCS1, SOCS3, SORBS2, SP1, SP3, SPI1, SS18, STAT1, STAT3, STAT4, STMN2, SUPT5H, SUV39H1, SUV39H2, SUZ12, TENT4A, TERT, TET1, TFAP2A, TIMP3, TLR3, TNFRSF21, TOPBP1, TP53, TRDMT1, TRIM28, TYMS, UHRF1, UNG, VAMP4, VEZF1, WT1, XRCC6, YY1, ZBTB16, ZFP57, ZNF226
Column: pone.0182930.s005.xlsx-DNA_Methylation-Name

Genes (20): BRCA1, CREBBP, EP300, HDAC1, HDAC2, KAT2A, KAT2B, KAT5, KPNA2, MECP2, NCOA1, NCOA3, NCOR1, NCOR2, RBBP4, RBBP7, SAP18, SAP30, SIN3A, SIRT1
Column: pone.0182930.s005.xlsx-Histone_Acetylation-Name

Paper: PMC5549971
